Gene lists read by software from the paper's tables and supplementary files (Rummagene). Names were converted to human gene symbols, whatever the organism studied; row order is not kept.

Genes (19): RPS18, RPS20, RPS16, RPS25, RPS27, RPS5, HTR1E, RPS13, RPS26, RPS15, RPS24, FAU, RPS17, RPS28, PSMD1, RPS21, RPS29, RPS23, RPS19
Column: 12875_2024_2461_MOESM1_ESM.docx-2-CINAHL_Psycinfo_EBSCO

Paper: PMC11165743
